Paper: PMC11868243
Gene lists read by software from the paper's tables and supplementary files (Rummagene). Names were converted to human gene symbols, whatever the organism studied; row order is not kept.

Column: 277_2025_Article_6196.nxml-Table_3-Type_of_mutation
Genes (5): CEBPA, ASXL1, RUNX1, NPM1, TP53
